Paper: PMC4741544
Gene lists read by software from the paper's tables and supplementary files (Rummagene). Names were converted to human gene symbols, whatever the organism studied; row order is not kept.

Column: oncotarget-06-30453.nxml--Symbol
Caption: GeneChips. A concise summary of these findings is presented in Tables 5, 6 and **7**  WNT1/FGF3 Targets Increased in Human Breast Cancer Cells in Vivo: Ribosomes and Protein SynthesisRibosome-related proteins (8)SRPRBRPL15RPL13RPL14RPS5RPL4NPM1Translation initiation factors (3)EIF2S1EIF3DEIF5BElongation factors (4)EEF1B2EEF1GTUFMEEF1DEnzymes for tRNA synthesis (4)C22orf28EPRSDARSWARSProtein folding chaperones (heat shock proteins) (11)HSP90AB1PPIACANXPDIA6HSPD1PPIBHSPH1HSPA8PDIA3HSP90B1PDIA4
Genes (29): CANX, DARS1, EEF1B2, EEF1D, EEF1G, EIF2S1, EIF3D, EIF5B, EPRS1, HSP90AB1, HSP90B1, HSPA8, HSPD1, HSPH1, NPM1, PDIA3, PDIA4, PDIA6, PPIA, PPIB, RPL13, RPL14, RPL15, RPL4, RPS5, RTCB, SRPRB, TUFM, WARS1
